Gene lists read by software from the paper's tables and supplementary files (Rummagene). Names were converted to human gene symbols, whatever the organism studied; row order is not kept.

Genes (10): IL1B, PTGS2, CAT, EGFR, EGF, JUN, TP53, TNF, IL6, VEGFA
Column: ECAM2022-3776340.nxml--Gene_name
Caption: 23.1 (the average score). The topological parameters of TOP10 Hub genes are shown in **Table 2**  Hub genes in the PPI network (TOP10)TP53VEGFAJUNTNFIL6EGFRIL1BEGFPTGS2CAT

Paper: PMC8964154
